Paper: PMC13813831
Gene lists read by software from the paper's tables and supplementary files (Rummagene). Names were converted to human gene symbols, whatever the organism studied; row order is not kept.

Column: mmc1.docx-1-Gene
Genes (6): BGLAP RUNX2 GAPDH B2M MT-ND1 SPP1
